Gene lists read by software from the paper's tables and supplementary files (Rummagene). Names were converted to human gene symbols, whatever the organism studied; row order is not kept.

Genes (9): BRCA2, PRSS1, ATM, STK11, APC, MAP3K3, SUFU, BRCA1, PALB2
Column: UEG2-12-1211.nxml-TABLE_3-Pathogenic_variant_gene_s

Paper: PMC11578844
